Paper: PMC9041553
Gene lists read by software from the paper's tables and supplementary files (Rummagene). Names were converted to human gene symbols, whatever the organism studied; row order is not kept.

Column: fimmu-13-860689.nxml--Unnamed_1
Caption: . Under inflammatory conditions, complement component production and regulatory protein expression are modified ( **Table 1**)  Production of distinct complement components and expression of regulators according to endothelial cell type after stimulationC3C4C5FBFDProperdinFHFITMCD46CD55CD59E-selectineC3aRC5aRC2E-selectinP-selectinC1-inh
Genes (12): C2, C3, C4A, C5, CD46, CD55, CD59, CFI, ELP1, FH, SELE, SELP
